Paper: PMC5341813
Source: Rummagene, which extracts columns of genes from supplementary tables. Genes are given as human symbols even where the study used another organism, and not in the table's order.

Column: oncotarget-07-66455-s007.xls-内参校正表-Unnamed_2
Caption: upstream miRNAs of significantly decreased mRNAs. Thereafter, those overlapped miRNAs were verified through qRT-PCR (**Supplementary Table S7**)
Genes (7): C2, C3, C4A, C5, DIO2, DIO3, MAB21L3
